Paper: PMC11946665
Gene lists read by software from the paper's tables and supplementary files (Rummagene). Names were converted to human gene symbols, whatever the organism studied; row order is not kept.

Column: viruses-17-00428.nxml-Table_1-Gene
Genes (16): IFNL3, IL13, IL1B, IL6, CCL3, CCL5, TNF, CXCL2, IL5, CCL2, IL4, IFNB1, IL18, IRF7, IFNG, NLRP3
